Paper: PMC11394431
Gene lists read by software from the paper's tables and supplementary files (Rummagene). Names were converted to human gene symbols, whatever the organism studied; row order is not kept.

Column: animals-14-02594.nxml-Table_1-Gene_Name
Genes (14): KLF3 KLF2 KLF8 KLF1 KLF13 KLF10 KLF6 KLF15 KLF12 KLF7 KLF4 KLF11 KLF9 KLF5
